Gene lists read by software from the paper's tables and supplementary files (Rummagene). Names were converted to human gene symbols, whatever the organism studied; row order is not kept.

Genes (9): BACE1, CCKAR, CCL2, DRD1, ESR1, HLA-DRA, HTR7, RARA, SLC6A3
Column: TX-007-C7TX00268H-s003.xlsx-AC50_for_Pyrethrins-Protein; TX-007-C7TX00268H-s004.xlsx-Classification_of_Pyrethrins-Protein; TX-007-C7TX00268H-s002.xlsx-Classification-Gene_name
Caption: Click here for additional data file

Genes (22): AR, CCL2, DRD1, EGFR, EGR1, ESR1, HIF1A, HLA-DRA, HTR7, ICAM1, IL6, JUN, OPRM1, PAX6, PGR, PLAT, RARA, RXRB, SCN1A, SLC6A3, TGFB1, TSPO
Column: TX-007-C7TX00268H-s001.xlsx-Gene_100act_functions-Gene_name
Caption: Click here for additional data file

Paper: PMC6061186
